Paper: PMC8064712
Gene lists read by software from the paper's tables and supplementary files (Rummagene). Names were converted to human gene symbols, whatever the organism studied; row order is not kept.

Column: pgpm-14-459.nxml--Gene
Caption: identify 21 DMPs with methylation changes that are more likely to be biologically relevant (**Table 2**)  21 Significant (FDR<0.05, Δβ> ±0.2) Differentially Methylated Probes (DMPs) Between Responders and Non-RespondersZNF697OR2L13GPR1-ASADAP1LOXL2SPAG1SLC15A5RHOJNDUFAF1RPTORPPP5D1
Genes (9): ADAP1 LOXL2 NDUFAF1 OR2L13 RHOJ RPTOR SLC15A5 SPAG1 ZNF697
